Source: Rummagene, which extracts columns of genes from supplementary tables. Genes are given as human symbols even where the study used another organism, and not in the table's order.

Genes (853): AARS1 ABCE1 ABCF1 ABHD14B ABL1 ACACA ACADM ACLY ACOT9 ACSM3 ACTG1 ACVR1 ADAM10 ADAM15 ADAM17 ADAM9 ADAMTS14 ADAMTSL4 ADGRE2 AFG2A AFG2B AGRN AHCY AHNAK AIFM1 AIMP1 AIMP2 AK2 AKAP8L ALDH1B1 ALDOA AMMECR1 ANAPC1 ANKRD27 ANKRD28 AP2A1 AP2B1 AP2M1 APAF1 APIP APOBEC3C ARAP1 ARAP3 ARHGEF2 ARL2 ARMC8 ARSA ASNS ATP5F1A ATP5F1B ATP5PO ATRN AURKA BABAM2 BACH1 BACH2 BAG2 BAG5 BCAT1 BCL3 BCR BIRC2 BRIP1 BRIX1 BTK BUB1B BUB3 BUD31 C1QBP CAD CAND1 CANX CAPN15 CAPZA1 CAPZA2 CARM1 CARS1 CASP2 CAVIN1 CBFA2T3 CBR4 CBX3 CCAR2 CCN1 CCT2 CCT3 CCT4 CCT5 CCT6A CCT7 CCT8 CD320 CDC37 CDK1 CENPF CEP152 CEP192 CEP72 CFL1 CHID1 CIAPIN1 CLTC CMTR1 CNN2 CNOT1 COMT COPA COPB1 COPG1 CORO1C CPOX CRELD1 CRELD2 CRIM1 CRKL CS CSE1L CSNK2A2 CSNK2B CSRP1 CTBP1 CTPS1 CTSB CTSZ CTU1 CTU2 CUL1 CUL5 CYFIP1 DAP3 DCAF7 DDB1 DDOST DDX21 DDX41 DDX5 DGKQ DHX15 DHX30 DHX9 DIABLO DIAPH1 DLAT DLK1 DLST DMD DNAH1 DNAJA1 DNAJA2 DNAJA3 DNAJB11 DNAJC10 DNAJC7 DNPEP DOCK11 DOCK2 DOCK8 DPM1 DRG1 DSTN DTL DTX3L DUSP23 DUT DYNC1H1 DYNLL1 DYRK1A EBNA1BP2 ECH1 ECI2 ECM1 EDARADD EEF1D EEF1G EEF2 EFEMP1 EFTUD2 EGF EHMT1 EHMT2 EIF2B2 EIF2B3 EIF2S1 EIF2S2 EIF3F EIF3J EIF5B EIF6 ELP1 ENO1 EPRS1 ERAL1 ERAP1 ESD ETF1 EWSR1 EXOSC1 EXOSC10 EXOSC4 EXOSC5 EXOSC7 FAM120B FAM53B FANCI FARS2 FASN FASTKD4 FAU FBLN1 FBLN2 FBXL17 FBXO22 FBXO5 FCGR2A FHL1 FHL2 FHL3 FKBP2 FKBP4 FLAD1 FLCN FLNA FLNB FLNC FLOT1 FN1 FN3K FNIP1 FRAS1 FSCN1 FSIP2 FTH1 FTL FUOM FURIN GAB1 GAB2 GALC GANAB GAPDH GAPVD1 GART GAS6 GCN1 GEMIN4 GEMIN5 GGCX GGNBP2 GID8 GLRX3 GMDS GMPS GNB1L GOT2 GPHN GPX4 GRAP2 GRB2 GRK7 GRN GRPEL1 GRPEL2 GRWD1 GSR GSTP1 GTF2I GTF3C1 GTF3C4 GTSF1 H3C15 H4C1 HACD3 HADHA HADHB HBE1 HBG1 HBG2 HBZ HCFC1 HDAC1 HDAC6 HECA HEXA HEXB HK1 HK2 HMGCR HMMR HNRNPA2B1 HNRNPA3 HNRNPAB HNRNPD HNRNPF HNRNPK HNRNPM HNRNPU HNRNPUL1 HSD17B10 HSD17B8 HSP90AA1 HSP90AB1 HSP90B1 HSPA1A HSPA4 HSPA4L HSPA5 HSPA8 HSPA9 HSPB1 HSPD1 HSPG2 HSPH1 HTATSF1 HTRA2 HYOU1 IARS1 IBA57 IDE IDH3A IFT140 IGF2BP1 IGF2R IGFBP4 ILF2 ILF3 IMPDH2 INPP4A INPPL1 IPO4 IPO5 IPO7 IPO9 IQGAP1 IQGAP2 IREB2 ISCU ITGB1 ITGB2 ITGB5 JAG2 JUP KARS1 KATNAL2 KCTD5 KCTD9 KDM1A KDM3A KEAP1 KHSRP KIF11 KIF18B KIF20A KIF2C KIF4A KIFC1 KPNA4 KPNB1 KRABD3 KRT18 KRT2 LAMA5 LAMB1 LAMB2 LAMC1 LANCL1 LANCL2 LAP3 LARP1 LARS1 LASP1 LCP1 LDHA LDHB LDLR LGALS1 LIMS1 LRP1 LRP10 LRP4 LRP5 LRP6 LRP8 LRPAP1 LRPPRC LRRC47 LRRC4B LRRC59 LTBP1 LTBP3 LTBP4 LTN1 LUC7L2 LYAR MACF1 MAD2L1 MAEA MAFF MAFG MAGEA9 MAGEC1 MAGEC2 MAP1B MAP4 MAP4K5 MAPK1 MARF1 MASTL MATR3 MBNL1 MCCC2 MCM3 MCM5 MCM7 MDH2 MDK MEGF8 METAP1 MEX3D MFGE8 MIF MIS18A MKLN1 MMS19 MOCS1 MOGS MON2 MOV10 MPP1 MRE11 MRPS12 MRPS22 MSH6 MTCL2 MTHFD1 MTHFD1L MTMR3 MTMR4 MTREX MYBBP1A MYCBP2 MYH10 MYH9 MYO1D N4BP1 NAA40 NADK NAP1L1 NARF NAT10 NCAPD2 NCAPD3 NCOA4 NDUFS3 NDUFS8 NEK9 NENF NF1 NFATC3 NFX1 NFXL1 NIPSNAP1 NIPSNAP2 NISCH NME3 NOSIP NOTCH1 NOTCH2 NOTCH3 NPM1 NRDC NSMCE2 NSUN2 NT5DC2 NUBP1 NUBP2 NUCLEOLIN NUDT21 NUP153 NUP155 OAT OGDH OGT OIP5 OPA1 P4HB PABPC1 PAICS PARG PARK7 PARP1 PARP9 PARS2 PASK PC PCBP1 PCMT1 PCSK9 PDHA1 PDHB PDIA3 PDIA6 PDLIM4 PDS5B PFAS PFN1 PGAM5 PHF5A PHF6 PHGDH PHKA1 PHKA2 PHKB PHKG2 PI4KA PIK3CA PIK3CD PIK3R1 PIK3R2 PITHD1 PKM PLAT PLAU PLCG1 PLCG2 PLD3 PLK1 PLXNA1 PML PMPCA PMPCB POF1B POLD1 POLDIP2 POLRMT POP1 PPA1 PPIA PPIP5K1 PPP2R1A PPP2R2A PPP6C PPP6R2 PRAME PRDX1 PRDX2 PRDX3 PRDX4 PRDX6 PRKCQ PRKDC PRKRA PRMT1 PRMT2IP PRMT5 PROS1 PRPF19 PRPF8 PRR14L PRR9 PSAP PSMA2 PSMA5 PSMD1 PSMD2 PSMD5 PTBP1 PTPN1 PTPN11 PYCR1 PYCR2 RAD50 RAD54B RAN RANBP10 RANBP2 RANBP9 RARS1 RBBP4 RBBP6 RBM28 RBPJ RCBTB1 RCC2 RELN RIF1 RIPK2 RMND5A RNASET2 RNF169 RNH1 ROCK2 RPIA RPL10 RPL10A RPL11 RPL12 RPL13 RPL13A RPL14 RPL15 RPL17 RPL18 RPL18A RPL19 RPL21 RPL22 RPL23 RPL23A RPL24 RPL27 RPL27A RPL28 RPL29 RPL3 RPL30 RPL31 RPL32 RPL34 RPL35 RPL35A RPL36 RPL4 RPL5 RPL6 RPL7 RPL7A RPL8 RPL9 RPLP1 RPLP2 RPN1 RPS11 RPS12 RPS13 RPS14 RPS15A RPS16 RPS18 RPS19 RPS2 RPS20 RPS23 RPS24 RPS25 RPS3 RPS3A RPS4X RPS5 RPS6 RPS7 RPS8 RPS9 RPTOR RRBP1 RRM1 RRP12 RUFY1 RUFY3 RUSC2 RUVBL1 RUVBL2 SACK1D SDE2 SDF2L1 SDHA SDHB SEC16A SEC23B SEC24A SEC24C SEL1L SERPINB6 SERPINB9 SERPINH1 SETDB1 SF3A1 SF3B1 SF3B2 SF3B3 SF3B4 SF3B6 SFPQ SHMT2 SIMC1 SKP1 SLC1A5 SLC25A1 SLC25A10 SLC25A3 SLC25A5 SLC25A6 SLC30A1 SLC3A2 SLC4A1AP SMARCA4 SMARCC1 SMARCC2 SMC2 SMC4 SMCHD1 SNAP23 SND1 SNRNP200 SNRPA1 SNRPB2 SNRPD1 SNRPD2 SNRPD3 SNX11 SORT1 SPAG5 SPINT1 SPRYD7 SPTLC1 SPTLC2 SQSTM1 SRP14 SRP9 SSB SSBP1 SSR1 SSR4 STAT3 STAT5A STAT5B STIL STOML2 SUCLG1 SUSD1 SYNCRIP SYNE2 TADA1 TBCD TBK1 TBKBP1 TCP1 TENM1 TES TFAM TFPI TFRC TGFB1 TGFBR1 TGM2 THBS1 THBS4 THOP1 TIMM44 TIMM50 TIMP1 TK1 TLN1 TMLHE TMPO TNFAIP3 TNFRSF10A TNFRSF1B TNFRSF8 TNPO3 TOP1 TOP2A TOP2B TOR1B TOR2A TPP2 TPR TRAF2 TRAF3 TRAF4 TRAF5 TRAF6 TRANK1 TRAP1 TRIM21 TRIM25 TRIM28 TRIM4 TRIM47 TRIM56 TRIM58 TRIM65 TRIM8 TRIP13 TRIP6 TRMT10C TRMT1L TTC27 TTK TUBA1C TUBA4A TUBB TUBB2A TUBB4B TUBB6 TUBB8 TUT4 TWSG1 TXNDC12 U2AF2 UBA1 UBA6 UBE2K UBE2L3 UBE3D UBR2 UBR4 UGGT1 UIMC1 UNC45A UNC5B UNK UNKL USP19 USP34 USP7 USP9X VARS1 VCP VGLL4 VIM VLDLR VPS35 VWDE WAPL WARS1 WDCP WDR26 WDR4 WDR47 WDR5 WDR77 WRAP73 XPO1 XPO5 XPOT XRCC5 XRCC6 YBX1 YPEL5 YTHDC2 YWHAB YWHAE YWHAG YWHAH YWHAQ YWHAZ ZC3H14 ZC3H8 ZMYM1 ZNF239 ZNF74 ZNRD2 ZRANB2
Column: 12964_2016_129_MOESM5_ESM.xlsx-Sheet1-Unnamed_10

Genes (893): AAMDC AARS1 ABCE1 ABCF1 ABHD14B ABL1 ACACA ACADM ACLY ACOT9 ACSM3 ACTBL2 ACTG1 ACVR1 ADAM10 ADAM15 ADAM17 ADAM9 ADAMTS14 ADAMTSL4 ADGRE2 AFG2A AGRN AHCY AHNAK AHSA1 AIFM1 AIMP1 AIMP2 AK2 AKAP8L ALDH1B1 ALDOA ALYREF AMMECR1 ANAPC1 ANKRD27 ANKRD28 ANKRD39 ANKRD46 AP2A1 AP2B1 AP2M1 APIP ARAP3 ARFGEF2 ARHGEF2 ARL2 ARMC8 ARSA ATP5F1A ATP5F1B ATP5F1C ATP5PO ATRN AURKA BABAM2 BACH1 BACH2 BAG2 BAG5 BCAR1 BCAT1 BCR BIRC2 BLVRB BRCC3 BRIP1 BRIX1 BUB1B BUB3 BUD31 C1QBP C8orf33 CAD CAND1 CANX CAPN15 CAPZA1 CAPZA2 CAPZB CARM1 CARS1 CASP2 CBFA2T3 CBL CBR4 CBX3 CCAR2 CCT2 CCT3 CCT4 CCT6A CCT8 CD320 CDAN1 CDC37 CDC42BPA CDK1 CENPF CEP152 CEP192 CEP72 CFL1 CHID1 CHMP1A CIAPIN1 CLIC1 CLTC CMBL CMTR1 CNN2 CNOT1 COMT COPA COPB1 COPG1 COPS7B CORO1C CPOX CRELD1 CRELD2 CRIM1 CRKL CS CSE1L CSNK2A2 CSNK2B CSRP1 CSTB CTBP1 CTPS1 CTSB CTSZ CTU1 CTU2 CUL1 CUL5 CYFIP1 DAP3 DCAF7 DDB1 DDOST DDX21 DDX5 DGKQ DHX15 DHX30 DHX9 DIABLO DIAPH1 DLAT DLK1 DNAH1 DNAJA1 DNAJA2 DNAJA3 DNAJB11 DNAJC10 DNAJC7 DNASE2 DNMT1 DNPEP DOCK11 DOCK2 DOCK8 DPM1 DSTN DTL DTX3L DUSP23 DUT DYNC1H1 DYNLL1 DYRK1A EBNA1BP2 ECH1 ECI2 ECM1 EDARADD EEF1B2 EEF1D EEF1G EEF2 EFEMP1 EFTUD2 EGF EGFL7 EHMT1 EHMT2 EIF2B3 EIF2S1 EIF2S2 EIF3J EIF5B EIF6 ELAPOR2 ELOB ELP1 EMD ENO1 EPRS1 ERAL1 ERAP1 ESD ETF1 EWSR1 EXOSC1 EXOSC10 EXOSC2 EXOSC3 EXOSC4 EXOSC5 EXOSC6 EXOSC7 EXOSC8 FAM53B FANCI FARS2 FASN FAU FBLN1 FBLN2 FBXL17 FBXO22 FBXO5 FBXO6 FCGR2A FHL1 FHL2 FHL3 FKBP2 FLAD1 FLCN FLNA FLNB FLNC FLOT1 FN1 FN3K FNIP1 FRAS1 FSIP2 FTH1 FTL FUOM FURIN GAB1 GAB2 GALC GANAB GAPDH GAPVD1 GAR1 GARRE1 GART GAS6 GCLM GCN1 GDF15 GEMIN2 GEMIN5 GFER GGCX GGNBP2 GID8 GLRX3 GMDS GMPS GNB1L GOT2 GPHN GPX4 GRAP2 GRB2 GRK7 GRN GRPEL2 GRWD1 GSR GSTP1 GTF2I GTF3C1 GTSF1 H1-10 H3C15 H4C1 HACD3 HADH HADHA HADHB HBE1 HBG1 HBG2 HBZ HCFC1 HDAC1 HECA HEXA HEXB HK1 HMGCR HMMR HNRNPA0 HNRNPA2B1 HNRNPA3 HNRNPAB HNRNPC HNRNPD HNRNPF HNRNPK HNRNPM HNRNPU HNRNPUL1 HOXB4 HSD17B10 HSD17B12 HSD17B8 HSP90AA1 HSP90AB1 HSP90B1 HSPA1A HSPA4 HSPA4L HSPA5 HSPA8 HSPA9 HSPB1 HSPD1 HSPG2 HSPH1 HTATSF1 HTRA2 HUWE1 HYOU1 IARS1 IBA57 IDE IDH3A IFT140 IGF2BP1 IGF2R IGFBP4 ILF2 ILF3 IMPDH2 INPP4A INPPL1 IPO4 IPO5 IPO7 IPO9 IQGAP1 IQGAP2 IREB2 ISCU ISOC1 ITGB1 ITGB2 ITGB5 JAG2 JUP KARS1 KCTD5 KCTD9 KDM1A KDM3A KEAP1 KHSRP KIF11 KIF20A KIF2C KIF4A KIFC1 KPNB1 KRABD3 KRT18 KRT2 LAMA5 LAMB1 LAMB2 LAMC1 LANCL1 LANCL2 LAP3 LARP1 LARS1 LASP1 LCP1 LDHA LDHB LDLR LGALS1 LIMS1 LRP1 LRP10 LRP4 LRP5 LRP6 LRP8 LRPAP1 LRPPRC LRRC47 LRRC4B LRRC59 LTBP1 LTBP3 LTBP4 LTN1 LUC7L2 LYAR MACF1 MAD2L1 MAEA MAFF MAFG MAGEA9 MAGEC1 MAGEC2 MAP1B MAP4 MAP4K5 MAPK1 MARF1 MASTL MATR3 MBNL1 MCCC2 MCM3 MCM5 MCM7 MDH2 MDK MEGF8 METAP1 METTL1 MEX3D MFGE8 MIF MIS18A MIS18BP1 MKLN1 MMS19 MOCS1 MON2 MOV10 MPP1 MRE11 MRPS12 MRPS22 MRTO4 MSH6 MTCL2 MTHFD1 MTHFD1L MTMR3 MTMR4 MTOR MTREX MYBBP1A MYCBP2 MYH10 MYH9 MYO1D N4BP1 NAA40 NADK NAP1L1 NARF NAT10 NCAPD2 NCAPD3 NCAPG NCOA4 NDUFAF3 NDUFS3 NDUFS8 NEK9 NENF NF1 NFATC3 NFX1 NFXL1 NIPSNAP1 NIPSNAP2 NISCH NME3 NMNAT1 NOSIP NOTCH1 NOTCH2 NOTCH3 NPM1 NSMCE2 NT5DC2 NUBP1 NUBP2 NUCLEOLIN NUDT21 NUMA1 NUP153 NUP188 OAT OGDH OGT OIP5 OXNAD1 P4HB PABPC1 PAICS PARG PARK7 PARP1 PARP9 PARS2 PASK PC PCBP1 PCMT1 PCSK9 PDHA1 PDHB PDIA3 PDIA6 PDLIM4 PDS5B PFN1 PGAM5 PHB2 PHF5A PHF6 PHGDH PHKA1 PHKA2 PHKB PI4KA PIK3CA PIK3CD PIK3R1 PIK3R2 PITHD1 PKD1 PKM PLAT PLAU PLCB2 PLCG1 PLCG2 PLD3 PLK1 PLXNA1 PML PMPCA PMPCB PNPLA6 POF1B POLD1 POLR2H POLRMT PPA1 PPIA PPIP5K1 PPP2R1A PPP2R2A PPP4C PPP6C PPP6R2 PRAME PRDX1 PRDX2 PRDX3 PRDX4 PRDX6 PRG2 PRKAG1 PRKCQ PRKDC PRKRA PRMT1 PRMT2IP PRMT5 PROS1 PRPF8 PRR14L PRR9 PSAP PSMA2 PSMA5 PSMD1 PSMD2 PSME3 PTBP1 PTPN11 PTPN23 PYCR1 PYCR2 R3HDM1 RAD50 RAD54B RAN RANBP10 RANBP2 RANBP9 RARS1 RASSF5 RBBP4 RBBP6 RBM28 RCBTB1 RCC2 RCHY1 RELN RGS19 RGS20 RIF1 RIPK2 RMND5A RNASET2 RNF114 RNF169 RNF213 RNH1 ROCK2 RPIA RPL10 RPL10A RPL11 RPL12 RPL13 RPL13A RPL14 RPL15 RPL17 RPL18 RPL18A RPL19 RPL21 RPL22 RPL23 RPL23A RPL24 RPL27 RPL27A RPL28 RPL29 RPL3 RPL30 RPL31 RPL32 RPL34 RPL35 RPL35A RPL36 RPL4 RPL5 RPL6 RPL7 RPL7A RPL7L1 RPL8 RPL9 RPLP1 RPLP2 RPP30 RPS11 RPS12 RPS13 RPS14 RPS15 RPS15A RPS16 RPS18 RPS19 RPS2 RPS20 RPS23 RPS24 RPS25 RPS3 RPS3A RPS4X RPS6 RPS7 RPS8 RPS9 RRBP1 RRM1 RSU1 RUFY1 RUFY3 RUSC2 RUVBL1 RUVBL2 SACK1D SDE2 SDF2L1 SDHB SEC16A SEC23B SEC24A SEC24C SERPINB9 SERPINH1 SETD2 SETDB1 SF3A1 SF3B1 SF3B2 SF3B3 SF3B4 SF3B6 SFN SFPQ SGF29 SHMT2 SIAH1 SIMC1 SKP1 SLC1A5 SLC25A1 SLC25A10 SLC25A11 SLC25A21 SLC25A3 SLC25A5 SLC25A6 SLC30A1 SLC3A2 SLC4A1AP SMARCA4 SMARCC1 SMARCC2 SMC2 SMC4 SMCHD1 SNAP23 SNAP29 SNRNP200 SNRPA1 SNRPB2 SNRPD1 SNRPD2 SNRPD3 SNX11 SPAG5 SPINT1 SPRYD7 SPTBN1 SPTLC1 SPTLC2 SQSTM1 SRP14 SRSF3 SSB SSBP1 SSR1 SSR4 STAT3 STAT5A STAT5B STIL STOML2 SUCLG1 SUSD1 SYNCRIP TACC3 TANC1 TBCD TBK1 TBKBP1 TCP1 TENM1 TES TESMIN TFAM TFPI TFRC TGFB1 TGM2 THBS1 THOP1 TIMM44 TIMM50 TIMP1 TK1 TLN1 TMEM33 TMLHE TMPO TMX1 TNFAIP3 TNFRSF10A TNFRSF1B TNFRSF8 TNPO3 TOP1 TOP2A TOP2B TOR2A TP53BP1 TPM3 TPMT TPP2 TPR TRAF2 TRAF5 TRAF6 TRANK1 TRAP1 TRIM14 TRIM21 TRIM25 TRIM28 TRIM4 TRIM56 TRIM58 TRIM65 TRIM8 TRIP13 TRIP6 TRMT10C TRMT1L TTC27 TTK TUBA1C TUBA4A TUBB TUBB2A TUBB3 TUBB4B TUBB6 TUBB8 TUT4 TWSG1 TXNDC12 TXNIP UBA1 UBA6 UBE2K UBE2L3 UBE3D UBR2 UBR4 UGGT1 UIMC1 UNC45A UNC5B UNK UNKL UPF1 UROS USP19 USP34 USP7 USP9X VARS1 VCP VGLL4 VIM VLDLR VPS35 VWDE WAPL WARS1 WDCP WDR26 WDR5 WDR77 WIZ WRAP73 XPO1 XPO5 XPOT XRCC5 XRCC6 YBX1 YPEL5 YWHAB YWHAE YWHAG YWHAH YWHAQ YWHAZ ZC3H14 ZC3H8 ZMYM1 ZNF239 ZNF609 ZNF664 ZNF74 ZNHIT6 ZNRD2 ZRANB2
Column: 12964_2016_129_MOESM6_ESM.xlsx-Sheet1-Unnamed_10

Genes (1069): AAMDC AARS1 ABCE1 ABCF1 ABHD14B ABL1 ACACA ACADM ACLY ACOT9 ACSM3 ACTBL2 ACTG1 ACVR1 ADAM10 ADAM15 ADAM17 ADAM9 ADAMTS14 ADAMTSL4 ADGRE2 ADSS2 AFG2A AFG2B AGRN AHCY AHNAK AHSA1 AIFM1 AIMP1 AIMP2 AK2 AKAP8L ALAD ALDH1B1 ALDOA ALYREF AMMECR1 AMMECR1L ANAPC1 ANAPC4 ANAPC5 ANKRD27 ANKRD28 ANKRD39 ANKRD46 AP2A1 AP2A2 AP2B1 AP2M1 APIP APOBEC3C AQR ARAP1 ARAP3 ARHGEF2 ARL2 ARL3 ARMC8 ARSA ASNS ATP5F1A ATP5F1B ATP5F1C ATP5F1D ATP5PO ATRN AURKA BABAM2 BACH1 BACH2 BAG2 BAG5 BCAR1 BCAT1 BCR BIRC2 BLVRB BRCC3 BRIP1 BRIX1 BUB1B BUB3 BUD31 C1QBP C1QTNF3 C8orf33 CAD CAND1 CANX CAPN15 CAPZA1 CAPZA2 CAPZB CARM1 CARS1 CASP2 CAVIN1 CBFA2T3 CBL CBR4 CBX3 CCAR2 CCN1 CCT2 CCT3 CCT4 CCT5 CCT6A CCT7 CCT8 CD320 CDAN1 CDC37 CDC42BPA CDC45 CDK1 CENPE CENPF CEP152 CEP192 CEP72 CFL1 CHID1 CHMP1A CIAPIN1 CKB CLIC1 CLTC CMAS CMBL CMTR1 CNN2 CNOT1 COLGALT1 COMT COPA COPB1 COPB2 COPG1 COPS4 COPS7B CORO1C CPOX CRB2 CRELD1 CRELD2 CRIM1 CRK CRKL CS CSE1L CSNK1A1 CSNK2A2 CSNK2B CSRP1 CSTB CTBP1 CTPS1 CTSB CTSZ CTU1 CTU2 CUL1 CUL3 CUL5 CYFIP1 DAP3 DCAF7 DDB1 DDOST DDX1 DDX21 DDX41 DDX5 DDX6 DECR1 DGKQ DHX15 DHX30 DHX9 DIABLO DIAPH1 DLAT DLK1 DLST DMD DNAAF2 DNAH1 DNAJA1 DNAJA2 DNAJA3 DNAJB11 DNAJC10 DNAJC7 DNASE2 DNMT1 DNPEP DOCK11 DOCK2 DOCK8 DPM1 DRG1 DST DSTN DTL DTX3L DUSP23 DUT DYNC1H1 DYNC1LI1 DYNLL1 DYRK1A EBNA1BP2 ECH1 ECI2 ECM1 EDARADD EEF1B2 EEF1D EEF1G EEF2 EFEMP1 EFTUD2 EGF EHMT1 EHMT2 EIF2B3 EIF2B4 EIF2S1 EIF2S2 EIF3A EIF3B EIF3F EIF3J EIF5B EIF6 ELAPOR2 ELMO1 ELOB ELP1 ELP3 EMC1 EMD ENO1 EPRS1 ERAL1 ERAP1 ESD ETF1 EWSR1 EXOSC1 EXOSC10 EXOSC2 EXOSC3 EXOSC4 EXOSC5 EXOSC6 EXOSC7 EXOSC8 EXOSC9 FAM53B FANCI FARS2 FARSA FASN FASTKD4 FAU FBLN1 FBLN2 FBLN5 FBXL17 FBXO22 FBXO3 FBXO5 FBXO6 FCGR2A FDXR FECH FHL1 FHL2 FHL3 FIS1 FKBP2 FKBP4 FLAD1 FLCN FLNA FLNB FLNC FLOT1 FN1 FN3K FNIP1 FRAS1 FSCN1 FSIP2 FTH1 FTL FUOM FURIN GAB1 GAB2 GALC GANAB GAPDH GAPVD1 GAR1 GARRE1 GART GAS6 GCAT GCLM GCN1 GDF15 GEMIN2 GEMIN4 GEMIN5 GFER GGCX GGNBP2 GID4 GID8 GLRX3 GLUL GMDS GMPS GNB1L GOT2 GPHN GPX4 GRAP2 GRB2 GRK7 GRN GRPEL1 GRPEL2 GRWD1 GSR GSTP1 GTF2I GTF3C1 GTF3C4 GTPBP1 GTSF1 H1-10 H3C15 H4C1 HACD3 HADH HADHA HADHB HAX1 HBE1 HBG1 HBG2 HBZ HCFC1 HDAC1 HDAC6 HECA HEXA HEXB HIC2 HK1 HK2 HMGA1 HMGCR HMGCS1 HMMR HNRNPA0 HNRNPA2B1 HNRNPA3 HNRNPAB HNRNPC HNRNPD HNRNPF HNRNPK HNRNPM HNRNPU HNRNPUL1 HOXB4 HSD17B10 HSD17B12 HSD17B4 HSD17B8 HSP90AA1 HSP90AB1 HSP90B1 HSPA1A HSPA4 HSPA4L HSPA5 HSPA8 HSPA9 HSPB1 HSPD1 HSPG2 HSPH1 HTATSF1 HTRA2 HUWE1 HYOU1 IARS1 IBA57 ICAM1 IDE IDH3A IFT140 IGF2BP1 IGF2R IGFBP4 ILF2 ILF3 IMPDH2 INPP4A INPPL1 IPO11 IPO4 IPO5 IPO7 IPO9 IQGAP1 IQGAP2 IQGAP3 IRAK1 IREB2 ISCU ISOC1 ITGB1 ITGB2 ITGB5 ITGB6 ITGBL1 JAG2 JUP KARS1 KATNAL2 KCTD5 KCTD9 KDM1A KDM3A KEAP1 KHSRP KIF11 KIF14 KIF18B KIF20A KIF2C KIF4A KIFC1 KLHL6 KPNA4 KPNB1 KRABD3 KRT18 KRT2 LAMA5 LAMB1 LAMB2 LAMC1 LAMP2 LANCL1 LANCL2 LAP3 LARP1 LARS1 LASP1 LCP1 LDHA LDHB LDLR LGALS1 LIMS1 LIN9 LONP1 LPCAT1 LRP1 LRP10 LRP12 LRP4 LRP5 LRP6 LRP8 LRPAP1 LRPPRC LRRC47 LRRC4B LRRC59 LRRCC1 LTBP1 LTBP3 LTBP4 LTN1 LUC7L2 LYAR MACF1 MAD2L1 MADD MAEA MAFF MAFG MAGEA9 MAGEC1 MAGEC2 MAP1B MAP4 MAP4K5 MAPK1 MARF1 MASTL MATR3 MBNL1 MCCC1 MCCC2 MCM3 MCM4 MCM5 MCM7 MCMBP MDH2 MDK MED16 MED4 MEGF8 METAP1 METTL1 MEX3D MFGE8 MGRN1 MIF MIS18A MIS18BP1 MKLN1 MMS19 MOCS1 MOGS MON2 MORC3 MOV10 MPP1 MRE11 MRPS12 MRPS17 MRPS22 MRTO4 MSH6 MTCL2 MTHFD1 MTHFD1L MTMR3 MTMR4 MTOR MTREX MYBBP1A MYCBP2 MYH10 MYH9 MYO19 MYO1D N4BP1 NAA40 NADK NAP1L1 NARF NAT10 NCAPD2 NCAPD3 NCAPG NCKAP1 NCOA4 NDUFAF3 NDUFAF6 NDUFS3 NDUFS8 NEK9 NENF NF1 NFATC3 NFX1 NFXL1 NIPSNAP1 NIPSNAP2 NISCH NLN NME3 NMNAT1 NONO NOSIP NOTCH1 NOTCH2 NOTCH3 NPM1 NRDC NSMCE2 NSUN2 NSUN5 NT5DC2 NUBP1 NUBP2 NUCLEOLIN NUDT21 NUP153 NUP155 NUP188 NUP205 NUP210 OAT OGDH OGT OIP5 OLA1 OPA1 OSBPL8 OXNAD1 P4HB PABPC1 PAICS PARG PARK7 PARP1 PARP9 PARS2 PASK PC PCBP1 PCMT1 PCSK9 PDHA1 PDHB PDIA3 PDIA6 PDLIM4 PDS5B PFAS PFN1 PGAM5 PHF5A PHF6 PHGDH PHKA1 PHKA2 PHKB PHKG2 PI4KA PIK3CA PIK3CD PIK3R1 PIK3R2 PITHD1 PKD1 PKM PLAT PLAU PLCB2 PLCG1 PLCG2 PLD3 PLK1 PLSCR1 PLXNA1 PML PMPCA PMPCB PNMT PNPLA6 POF1B POLD1 POLDIP2 POLR2B POLR2H POLRMT POP1 PPA1 PPIA PPIP5K1 PPP2R1A PPP2R2A PPP6C PPP6R2 PRAME PRDX1 PRDX2 PRDX3 PRDX4 PRDX5 PRDX6 PRG2 PRKAG1 PRKCQ PRKDC PRKRA PRMT1 PRMT2IP PRMT5 PROS1 PRPF19 PRPF8 PRR14L PRR9 PSAP PSMA1 PSMA2 PSMA3 PSMA4 PSMA5 PSMA6 PSMB2 PSMC3 PSMD1 PSMD11 PSMD13 PSMD2 PSMD5 PSMD8 PSME3 PSTPIP2 PTBP1 PTPN1 PTPN11 PTPN23 PUS1 PYCR1 PYCR2 PYCR3 R3HDM1 RAB3IL1 RAD50 RAD54B RAN RANBP10 RANBP2 RANBP9 RARS1 RASSF5 RBBP4 RBBP6 RBM28 RBM39 RBM7 RBPJ RCBTB1 RCC2 RCHY1 RCN2 RELN RFC1 RIC8A RICTOR RIF1 RIPK2 RMND5A RNASET2 RNF114 RNF169 RNF213 RNF5 RNH1 ROCK1 ROCK2 RPAP1 RPIA RPL10 RPL10A RPL11 RPL12 RPL13 RPL13A RPL14 RPL15 RPL17 RPL18 RPL18A RPL19 RPL21 RPL22 RPL23 RPL23A RPL24 RPL27 RPL27A RPL28 RPL29 RPL3 RPL30 RPL31 RPL32 RPL34 RPL35 RPL35A RPL36 RPL4 RPL5 RPL6 RPL7 RPL7A RPL7L1 RPL8 RPL9 RPLP1 RPLP2 RPN1 RPP30 RPS11 RPS12 RPS13 RPS14 RPS15 RPS15A RPS16 RPS18 RPS19 RPS2 RPS20 RPS23 RPS24 RPS25 RPS28 RPS3 RPS3A RPS4X RPS5 RPS6 RPS7 RPS8 RPS9 RPTOR RRBP1 RRM1 RRP12 RSU1 RUFY1 RUFY3 RUSC2 RUVBL1 RUVBL2 S100A9 SACK1D SCNM1 SDE2 SDF2L1 SDHA SDHB SEC13 SEC16A SEC23B SEC24A SEC24C SEL1L SERPINB6 SERPINB9 SERPINH1 SETD2 SETDB1 SF3A1 SF3B1 SF3B2 SF3B3 SF3B4 SF3B6 SFN SFPQ SHMT2 SIAH1 SIMC1 SKP1 SLC1A5 SLC25A1 SLC25A10 SLC25A21 SLC25A3 SLC25A5 SLC25A6 SLC27A2 SLC30A1 SLC3A2 SLC4A1AP SMARCA4 SMARCC1 SMARCC2 SMC2 SMC4 SMCHD1 SNAP23 SNAP29 SNRNP200 SNRPA1 SNRPB2 SNRPD1 SNRPD2 SNRPD3 SNRPE SNX11 SORT1 SPAG5 SPINT1 SPRYD7 SPTBN1 SPTLC1 SPTLC2 SQSTM1 SRP14 SRSF3 SSB SSBP1 SSR1 SSR4 SSX2IP STAT3 STAT5A STAT5B STIL STOML2 STRAP SUB1 SUCLA2 SUCLG1 SUSD1 SYNCRIP SYNE2 TACC3 TANC1 TARS1 TBCD TBK1 TBKBP1 TCP1 TENM1 TES TESMIN TFAM TFPI TFRC TGFB1 TGFBR1 TGM2 THBS1 THBS4 THOP1 TIMM44 TIMM50 TIMP1 TK1 TLN1 TMEM33 TMLHE TMPO TMX1 TNFAIP3 TNFRSF10A TNFRSF1B TNFRSF8 TNPO3 TOP1 TOP2A TOP2B TOR1A TOR1B TOR2A TOR4A TP53BP1 TPM3 TPP1 TPP2 TPR TRAF2 TRAF3 TRAF4 TRAF5 TRAF6 TRANK1 TRAP1 TRIM14 TRIM21 TRIM25 TRIM28 TRIM4 TRIM47 TRIM56 TRIM58 TRIM65 TRIM71 TRIM8 TRIP13 TRIP6 TRMT10C TRMT1L TRMT2A TROAP TTC27 TTI1 TTK TUBA1C TUBA4A TUBB TUBB2A TUBB4B TUBB6 TUBB8 TUT4 TWSG1 TXNDC12 TXNIP U2AF2 UBA1 UBA6 UBE2K UBE2L3 UBE2M UBE3D UBR2 UBR4 UBR5 UGGT1 UIMC1 UNC45A UNC5B UNK UNKL UPF1 UROS USP19 USP34 USP7 USP9X VAPA VARS1 VCP VGLL4 VIM VLDLR VPS35 VWDE WAPL WARS1 WDCP WDR26 WDR4 WDR47 WDR5 WDR6 WDR77 WIZ WRAP73 XPO1 XPO5 XPOT XRCC5 XRCC6 YBX1 YPEL5 YTHDC2 YWHAB YWHAE YWHAG YWHAH YWHAQ YWHAZ ZC3H14 ZC3H8 ZMYM1 ZNF239 ZNF609 ZNF664 ZNF74 ZNHIT6 ZNRD2 ZRANB2 ZW10
Column: 12964_2016_129_MOESM4_ESM.xlsx-Sheet1-Unnamed_11

Paper: PMC4765141
